Paper: PMC12165627
Gene lists read by software from the paper's tables and supplementary files (Rummagene). Names were converted to human gene symbols, whatever the organism studied; row order is not kept.

Column: Supplementary_material-Suppl.4-s4.pdf-0-geneSymbol
Genes (45): CTSD, ACSM3, COL4A1, STAT3, ALDH9A1, APOH, SKP1, PPM1A, CALM1, PLTP, NID1, CAT, HLA-A, MLXIPL, GPX2, ATOX1, CTNND1, HADH, CCL4, SPP1, ADH6, JUN, KLKB1, FCER1G, ALDH3A2, C1S, COL4A2, ALDOB, INSR, ITGB3, COL7A1, PCK1, TIMP1, HIF1A, EPHX2, XBP1, ALDH7A1, PNPLA3, PLG, CD163, HSP90AA1, COL1A1, TGFB1, EGR1, FBP1

Column: Supplementary_material-Suppl.4-s4.pdf-1-C6
Genes (48): VEGFA, MAPK8, PDGFRB, FGA, RAC1, TXNDC5, COL3A1, CYBB, TXN, GRB10, SLC25A13, CTSL, COL16A1, PPARA, COL6A3, SAA1, TGFBR1, XIAP, MAPK10, NCKAP1L, PKHD1, C3, CDH2, MS4A4A, HIF3A, HLA-B, APP, COL5A1, MASP1, AKT1, SUFU, CEBPA, PC, ATP6V1F, APOC3, PIK3R4, STAT1, SLC25A10, LPCAT1, ACOX2, CPT1A, JAK1, UQCRH, PTPN1, FURIN, ACAA2, LRP2, FASN

Column: Supplementary_material-Suppl.4-s4.pdf-2-PLPP4
Genes (47): ITGA5, LTB, ITPR2, CD14, GUSB, TLR2, STAT5A, CD209, PRAP1, MAML2, KNG1, HADHA, NF1, RNF152, S100A4, TLR4, PRDX1, MET, HSP90AB1, SMARCC2, MMUT, SLC2A2, MMP2, MMP7, CYP8B1, EGFR, FN1, RPLP0, SIL1, BAX, SPOP, HCK, CCS, ALAD, NCF4, CFLAR, CXCL16, KDR, COL1A2, DOCK1, FGG, PRKAG2, CTSB, PRLR, DDIT3, SERPING1, ISG15

Column: Supplementary_material-Suppl.4-s4.pdf-3-VEGFB
Genes (48): JMJD4, MAPK1, UBE4B, KAT6A, PCCB, PSMB1, IL1R1, F11R, CSNK1A1, ICAM1, SP1, SUGT1, LAMTOR2, CCL19, PIK3CB, NOTCH1, PECAM1, LAMC1, HAVCR1, HMOX1, GBP4, PSMB7, FGD2, ERO1A, AXL, NOTCH3, MAF, GLI3, HMGCS2, NCK2, COX6B1, CCL13, CYFIP1, ELN, SREBF1, RPS27A, SORBS1, WWC1, PSMB8, EPAS1, NPC1, TGFB1I1, KIF3A, RORA, IRF3, CCN2, TEK, IL6ST

Column: Supplementary_material-Suppl.4-s4.pdf-4-NOTCH2
Genes (48): ITGB1, RELA, CSNK1G3, VCAM1, PTK2, PSMD13, RNF111, SDC3, RPS6KB2, APC, NR1H3, FLT1, CSNK1E, BRPF3, SKP2, KDM3B, NDUFB6, NID2, YWHAB, ANAPC1, NCOA2, GATA3, CBL, ADAM17, TNFSF10, SEH1L, CD36, COX7C, GAB1, CD84, SMAD2, CSF1R, AKR1B10, ATP6V1G2, YWHAE, LIPG, PRKDC, BANF1, NDUFB5, OGT, C5, RBX1, CDK4, FGL2, IL6, BCL2, CSNK2B, ITCH

Column: Supplementary_material-Suppl.4-s4.pdf-5-CREB1
Genes (47): CETP, MEFV, DEPDC5, CD6, IFI6, SYK, TRADD, ZFYVE16, NLRP3, PHYKPL, ACVRL1, LRP6, PRKAG1, HSD11B1, APOC2, RAC3, SH2D1A, GZMB, LGALS3, PHLPP1, AP2S1, CTNNB1, LPL, SNAI2, CFTR, CYP27A1, VIM, ANGPTL4, KDM5D, SIRT1, HIKESHI, JAG1, SLC37A4, HSBP1, EP400, CHI3L1, COX7B, TXN2, CUL1, APOA1, THBS2, DERL2, JAK2, MAPK9, C9, CSNK2A1, ARHGEF6

Column: Supplementary_material-Suppl.4-s4.pdf-6-DDR2
Genes (47): MFAP3, FLNB, CCR7, SELENOS, RASGRP4, LAMTOR4, GNLY, TJP1, TNF, FGF2, TCF7L2, MMP11, COL10A1, IL11, SEC24C, UBE2N, KIR2DL3, LILRB2, UQCRFS1, PPP2CA, CDKN1A, P3H3, TCF7L1, ANAPC10, ARHGAP35, IHH, CFHR5, CPN1, FZD5, PRKAA1, PLCB3, SCIN, APLP2, LDLRAP1, UBA52, IL1B, MAP3K1, OAS1, PYGM, FGB, MTMR14, IFI35, EOMES, MMP13, COL5A3, OCLN, SMURF1

Column: Supplementary_material-Suppl.4-s4.pdf-7-ACACB
Genes (48): TRAF6, HLA-DRA, CXCL2, FAS, MYD88, LATS1, SSR2, FADD, NCSTN, IRAK3, PRKCA, LGMN, ERC1, CARD9, APOB, BRAF, NUBP1, PTPN12, RGS7, HCFC1, CYCS, ADA2, EHMT1, LIPC, FRS2, CD3E, RELN, IL1RAP, TNN, F8, DYNLL1, ADAM9, CYP1A1, DERL1, IGF1, BCL2L1, ACSL4, FABP5, CYP2E1, NOS3, ERP29, PRF1, CDON, LYN, FPR1, CCR2, CCR1, CSF3R

Column: Supplementary_material-Suppl.4-s4.pdf-8-IQGAP1
Genes (48): PDHA1, IRF1, CFHR1, NRP2, TRAT1, LRP1, CDH5, APOA4, BIRC3, CR1, TRRAP, CD44, IL2RB, MAP1LC3A, RAB7B, TLR1, TRIB3, PIK3R5, MTOR, SERPINH1, ADH1B, NR1H4, SSR4, NPHP4, PTPRC, PTCH1, MYLK, NFKB1, HSPG2, ITGA9, SOD1, PTGER4, MAPK11, GCNT1, ACTA2, PLIN4, GPR65, CD19, MMRN1, CAPN5, PROS1, PGM1, HKDC1, CD8B, IKBKB, PGK1, TGFBR2, PRDX6

Column: Supplementary_material-Suppl.4-s4.pdf-9-VAMP8
Genes (48): CYP2C8, NLRC4, HVCN1, CD8A, LOXL2, CFH, AMOTL2, PPIA, CFHR4, MMP9, ITGA1, MYL2, PDE3B, IL18R1, CASP4, TLR8, ADIPOQ, AMOTL1, C8A, CASP7, BST2, EP300, NEDD8, GLI2, HSD17B4, PARP4, LTA, JAG2, CEACAM3, CYP2J2, CSNK1D, KANSL1, IL20RB, PREX1, LOX, CD3D, ELOVL6, LEP, CFI, LAG3, IL21R, ABCA1, CNOT10, FABP4, FGF21, MTMR4, GLP1R, UBE2D2

Column: Supplementary_material-Suppl.4-s4.pdf-10-LOXL4
Genes (47): NKG7, CRK, MUC5B, ATF7IP, LAMA3, SKI, LIPA, ANAPC7, YWHAG, AP1G1, CD244, GAS1, RHO, ARMH3, CIITA, TLN1, NUMB, CD3G, P4HB, DAXX, FNIP2, ROCK2, TBC1D4, PRKACB, HLA-E, PELI2, THBS3, IGF1R, CPB2, MS4A1, BLK, NCAM1, CXCL12, GOT2, POSTN, CASP8, STAT5B, ATP6V1E1, NOTCH4, CXCR6, C3AR1, XAF1, DAPK1, NOS1, COL6A5, MARCO, PNOC

Column: Supplementary_material-Suppl.4-s4.pdf-11-TNFRSF17
Genes (48): GREM1, TLR6, ADH1C, ARG1, CKAP4, MMP16, MMP3, YWHAQ, TBX21, DLL4, MAML3, ADIPOR1, HLA-F, CCL2, TRAF2, CASP6, F5, CRP, GNG2, WAS, RAC2, KLRB1, THBS1, CD180, PRKAB2, SMAD6, IL33, NCEH1, NDUFS3, GPC4, PDGFB, PTK2B, RAPGEF2, PANX1, SMAD3, ARHGEF2, PELI1, CYP2C9, CUL3, CXCR4, TJP2, GZMA, PDE2A, ACAD9, DIAPH1, PIK3CA, STK4, GSK3B

Column: Supplementary_material-Suppl.4-s4.pdf-12-NDUFB8
Genes (47): EEF2K, COX4I2, CASP12, IRF4, PRKACA, CREB3, ISG20, HTRA2, COL14A1, BPI, HDAC4, DUSP8, AQP8, ADPGK, RAP1B, DLL1, TNFSF14, HLA-G, TM6SF2, RETN, IRS1, SPOPL, GBP5, DUSP7, SERPINE1, CD68, ICOS, LRRC32, TIMP2, MMP1, FLT4, ATG101, RPS6KA2, CXCR1, MEF2A, CXCL11, KLRK1, TBL1XR1, IL27, PPARG, CASP3, ILK, CTSW, SERPINF1, INPP5D, FCRL2, SIGLEC5

Column: Supplementary_material-Suppl.4-s4.pdf-13-KDM2A
Genes (48): FCER1A, PTGS2, NR1H2, CYP1A2, MBTPS2, AIM2, GPX3, HLA-DQA2, BCAP31, KLRD1, IL10RA, SOS1, COX6A1, MMP10, GNB4, MAML1, NCOR2, ADCY7, GLI1, KMT2D, KRAS, PTPN6, FGF19, CTBP2, HCAR2, ERN1, IFI27, AP1S1, CDKN2C, SEC61B, MKI67, IFNGR1, PSEN2, MECP2, ATF4, FZD2, SMAD4, TTN, HLA-DPA1, PTPN11, LEPR, OSBPL5, SRC, RELB, FAP, TPR, APCS, MAP2K1

Column: Supplementary_material-Suppl.4-s4.pdf-14-NOL7
Genes (48): NDUFS5, CREBBP, PPARD, MS4A2, CYP7A1, P2RY13, RAPGEF1, PARP1, ACACA, ABCB11, IFNG, CHMP4B, IL4, CCNA2, LPAR5, FCAR, CD4, MOB1B, NCR1, RIPK3, PIK3C3, NDUFC1, UQCRB, IRF8, MMP12, IL12RB2, TCL1A, VAV1, S100A12, LOXL1, LATS2, NFAM1, PTAFR, PIDD1, ATG2B, NCF1, PTPA, CRKL, PLCG1, DOCK2, MMP14, ITGA4, ADH4, GNPTAB, PSMC3, FOXP3, CD34, CPA3

Column: Supplementary_material-Suppl.4-s4.pdf-15-ACTR1A
Genes (37): FLI1, CYP2C19, PLCG2, IL10, IL2RA, APOA2, CXCL8, SPIB, IL13, NDUFA1, IL17A, E2F4, HLA-DQA1, SP3, HDC, ATP7A, PPARGC1A, CD86, LPA, FST, CXCR3, SEM1, C4BPA, CXCL10, BMP10, OASL, C8B, PLCB2, GZMH, SCD, MMP8, CHUK, CCR4, KLF5, PSENEN, ARRB1, NRIP3

Column: Supplementary_material-Suppl.5-s5.pdf-0-geneSymbol
Genes (45): MLXIPL, TIMP1, CD163, NID1, HLA-A, HAVCR1, PNPLA3, CAT, TXNDC5, C1S, PLTP, ACSM3, STAT3, CTNND1, JUN, ADH6, PPM1A, COL4A2, KDR, ALDH3A2, PCK1, EGR1, TGFB1, COL1A1, INSR, XBP1, ITGB3, VEGFA, HADH, SPP1, PLG, SKP1, EPHX2, APOH, FCER1G, ALDOB, JAK1, AKT1, FBP1, ACOX2, CTSD, COL7A1, SLC25A13, COL4A1, HSP90AA1

Column: Supplementary_material-Suppl.5-s5.pdf-1-MMUT
Genes (47): STAT1, COL16A1, GAB1, ALDH9A1, SERPINF1, MMP7, CYBB, FURIN, COL6A3, KNG1, ITCH, ALDH7A1, CCL19, SMARCC2, TEK, MAML2, ITPR2, HMOX1, UBE4B, SLC2A2, HLA-B, PSMD13, NDUFB5, C6, GPX2, CFLAR, FASN, APOC3, COL1A2, SIL1, PIK3R4, JAG1, SERPING1, CD14, PPARA, MAPK1, RAC1, CPT1A, KLKB1, MS4A4A, FGA, LTB, HIF1A, C3, HSP90AB1, COL3A1, ATOX1

Column: Supplementary_material-Suppl.5-s5.pdf-2-TLR4
Genes (48): CEBPA, PDGFRB, PC, YWHAG, MAPK10, ITGA1, CALM1, LPL, GLI3, CSNK2B, CDKN1A, CSNK1A1, ZFYVE16, ICAM1, ERO1A, IL6ST, HADHA, RPS27A, KAT6A, PRKCA, TCF7L2, MASP1, ITGA5, GATA3, MET, PKHD1, TXN, C5, FGL2, HIF3A, MAPK8, KDM5D, FN1, EPAS1, ATP6V1E1, TXN2, BANF1, HCK, TJP1, LGALS3, THBS2, CETP, RPLP0, OCLN, CDH2, CBL, NOL7, PIK3CB

Column: Supplementary_material-Suppl.5-s5.pdf-3-PLIN4
Genes (47): ATF4, CCN2, CYP8B1, PRKAG2, NOTCH1, YWHAE, SCIN, KIF3A, PTPN1, FLT1, LAMC1, SEC24C, BAX, GBP4, COL5A1, DDIT3, ATP6V1F, SUFU, NCKAP1L, LIPC, GRB10, PECAM1, NCK2, SLC25A10, IL1B, TLR2, CTSB, KDM3B, XIAP, COX7C, CDK4, NPC1, MYD88, TRADD, PTCH1, RELA, VCAM1, RBX1, COX7B, ACAA2, APP, NOTCH2, PLPP4, LAMTOR2, STAT5A, UQCRH, JAK2

Column: Supplementary_material-Suppl.5-s5.pdf-4-FLI1
Genes (48): RORA, NDUFA1, CFI, DERL1, RNF152, CUL1, LRP2, SERPINH1, CCS, PSMB7, HLA-E, MAF, NCSTN, ARHGEF6, PRLR, ARHGAP35, NUMB, ERP29, EGFR, CNOT10, RNF111, CCL4, JMJD4, MAPK11, TGFBR1, APC, LRP6, HKDC1, IRF3, BCL2L1, COX6A1, CXCL16, PIK3R5, HLA-G, MAP3K1, CXCR4, SUGT1, PSMB1, HMGCS2, EP400, LDLRAP1, CYP27A1, SOS1, HSD17B4, BRPF3, SP1, CTSL, IL1R1

Column: Supplementary_material-Suppl.5-s5.pdf-5-GUSB
Genes (48): WWC1, OGT, SSR4, MAP1LC3A, MYLK, PHYKPL, CREB3, RAC3, TBL1XR1, SIRT1, APLP2, LRRC32, AP2S1, BIRC3, CYFIP1, FAS, VIM, LOX, PHLPP1, CXCL2, PSMB8, LILRB2, NDUFB6, SORBS1, CREB1, DIAPH1, NCOA2, NF1, NID2, SDC3, NDUFB8, SEH1L, KLF5, SP3, NRP2, PSEN2, CSNK1E, EP300, SMAD3, LPCAT1, ATG2B, ANGPTL4, HDAC4, GPC4, IRF8, NDUFS3, ANAPC10, AXL

Column: Supplementary_material-Suppl.5-s5.pdf-6-VEGFB
Genes (48): NR1H3, ALAD, MAPK9, PTGER4, SREBF1, PRKDC, BRAF, PRKAB2, CCL2, ISG15, GNLY, DYNLL1, TRAF6, RAPGEF2, UQCRFS1, BCAP31, CASP8, POSTN, LGMN, FGD2, FGF2, CD68, STK4, CYP2C9, NPHP4, ACACB, SRC, SNAI2, ATF7IP, UQCRB, NEDD8, LYN, FABP4, PRDX1, C3AR1, ELN, PRAP1, YWHAB, RPS6KB2, F11R, FABP5, NR1H4, CASP6, HLA-DRA, CFTR, ADAM17, NOTCH3, STAT5B

Column: Supplementary_material-Suppl.5-s5.pdf-7-F5
Genes (48): SOD1, PPARG, GOT2, ERC1, IFNGR1, IRAK3, ABCA1, CASP4, KLRD1, PCCB, LEPR, CKAP4, TIMP2, PPARD, HIKESHI, CCR1, IFI27, AMOTL1, FRS2, SKP2, DDR2, CSNK1D, SPOP, HSPG2, UBA52, XAF1, THBS3, OAS1, TGFB1I1, KMT2D, GNPTAB, CHI3L1, MAML1, CXCL12, HCFC1, RIPK3, E2F4, CXCL10, COX6B1, MECP2, CSNK2A1, CIITA, TNFSF10, IFI35, GNG2, MMP2, MTMR4, YWHAQ

Column: Supplementary_material-Suppl.5-s5.pdf-8-LOXL1
Genes (48): SELENOS, PTK2B, FGB, PRKAA1, IKBKB, NOS3, COL5A3, EEF2K, JAG2, CTBP2, TBC1D4, CRKL, DOCK1, HTRA2, GPX3, ACAD9, NUBP1, ROCK2, PRKACB, LIPA, PTPN6, P4HB, ACVRL1, NCAM1, PRDX6, ACSL4, ADAM9, KANSL1, ITGA9, EHMT1, ADPGK, NR1H2, TRAF2, SEC61B, IHH, TRRAP, DLL1, FLT4, PTPRC, DEPDC5, S100A4, PDHA1, KRAS, UBE2N, MOB1B, CASP3, PTPN12, CHUK

Column: Supplementary_material-Suppl.5-s5.pdf-9-PARP4
Genes (48): SKI, PDE3B, RAPGEF1, BST2, HSBP1, ACTR1A, PELI2, CREBBP, RAP1B, CUL3, HLA-DQA1, THBS1, DUSP7, DUSP8, AP1S1, CSNK1G3, CYP2J2, IL1RAP, NCEH1, CTNNB1, CRK, CD44, PRKAG1, PIK3CA, MAML3, IRS1, PTK2, ISG20, GSK3B, FNIP2, DLL4, PLCG1, LRP1, PTPA, MBTPS2, SCD, ACACA, PPARGC1A, PGK1, SYK, CD36, NDUFS5, NCOR2, SSR2, PARP1, TCF7L1, PLCG2, SMURF1

Column: Supplementary_material-Suppl.5-s5.pdf-10-PSENEN
Genes (48): IFI6, SERPINE1, MTMR14, NFKB1, PREX1, PIDD1, PGM1, IGF1, APCS, FZD5, TM6SF2, MAP2K1, TNFSF14, TPR, HLA-F, ADH1C, UBE2D2, PIK3C3, SMAD6, CEACAM3, NOTCH4, PPP2CA, FLNB, P3H3, AMOTL2, TLR1, PTPN11, IQGAP1, SLC37A4, TJP2, BLK, KDM2A, ARMH3, VAMP8, AP1G1, ERN1, SMAD2, BCL2, ATG101, TGFBR2, PROS1, ITGB1, IL10RA, PANX1, ATP7A, IGF1R, CYCS, GNB4

Column: Supplementary_material-Suppl.5-s5.pdf-11-DERL2
Genes (47): LATS2, CDH5, ADH1B, LAMTOR4, ANAPC7, ADCY7, APOA1, ARRB1, NOS1, CHMP4B, NDUFC1, HLA-DPA1, AIM2, ANAPC1, ABCB11, ARHGEF2, PRKACA, DOCK2, LATS1, CFH, INPP5D, AKR1B10, FADD, PPIA, COL14A1, DAXX, MTOR, GLI1, APOA2, ILK, CD34, DAPK1, CR1, MEF2A, TLN1, SMAD4, PDE2A, SPOPL, ADH4, CASP7, ACTA2, ADIPOQ, ADIPOR1, GAS1, CAPN5, ADA2, PELI1

Column: Supplementary_material-Suppl.5-s5.pdf-12-APOA4
Genes (48): CCR7, CDKN2C, CFHR4, BPI, CRP, CXCL8, CPB2, CD180, APOB, CSF3R, CD86, CD3E, COX4I2, CCL13, CFHR1, CD4, COL10A1, CD8A, CFHR5, C4BPA, BMP10, CD6, CD3D, CPN1, ARG1, C9, COL6A5, CD209, CD244, CCR2, CXCL11, C8B, AQP8, CD3G, CARD9, CD19, CD84, ATP6V1G2, CPA3, APOC2, CSF1R, CTSW, CDON, CCR4, C8A, CASP12, CCNA2, CD8B

Column: Supplementary_material-Suppl.5-s5.pdf-13-CXCR1
Genes (47): IFNG, FAP, IL12RB2, ICOS, IL20RB, FGF19, IL21R, GREM1, HSD11B1, GZMA, FCER1A, HLA-DQA2, FGF21, CYP2C8, FST, CYP2E1, IL13, HDC, GLI2, FZD2, FPR1, CYP1A1, IL10, ELOVL6, F8, IL18R1, IL17A, CXCR3, FCAR, IL11, GCNT1, GZMB, CYP1A2, HCAR2, HVCN1, GBP5, FOXP3, GLP1R, FGG, GZMH, EOMES, GPR65, FCRL2, CYP2C19, CXCR6, CYP7A1, IL27

Column: Supplementary_material-Suppl.5-s5.pdf-14-IL2RA
Genes (47): NLRC4, LTA, KLRK1, NRIP3, MMP16, IRF4, NLRP3, IL4, KIR2DL3, IL33, MMRN1, MMP14, LPAR5, MARCO, IRF1, LIPG, MMP8, LOXL2, MMP11, MS4A2, IL6, MMP3, MMP13, MKI67, MMP9, KLRB1, ITGA4, MEFV, MMP10, IL2RB, NCR1, LOXL4, MUC5B, OASL, LAMA3, MMP1, LAG3, MS4A1, MMP12, NCF4, LEP, NFAM1, NCF1, MYL2, LPA, NKG7, MFAP3

Column: Supplementary_material-Suppl.5-s5.pdf-15-OSBPL5
Genes (37): TLR8, SIGLEC5, RASGRP4, TTN, TRIB3, PLCB3, PNOC, TNFRSF17, TBX21, VAV1, SAA1, PLCB2, RHO, PRF1, TRAT1, RETN, TLR6, RAC2, PYGM, PSMC3, SPIB, RGS7, RAB7B, TCL1A, TNN, RELN, RPS6KA2, P2RY13, RELB, SH2D1A, PTGS2, SEM1, PDGFB, WAS, TNF, S100A12, PTAFR
